Paper: PMC12310459
Source: Rummagene, which extracts columns of genes from supplementary tables. Genes are given as human symbols even where the study used another organism, and not in the table's order.

Column: Table5.docx-0-mRNA
Genes (8): AKR1B1, CD59, FAH, HLA-B, NDST1, PARK7, SCARB1, TPP2

Column: Table7.docx-0-mRNA
Genes (5): HNRNPA2B1, NDST1, PLXNB2, SCARB1, TPP2

Column: Table7.docx-0-RBP
Genes (29): ALYREF, CSTF2, CSTF2T, CTCF, DDX54, ELAVL1, FAM120A, FIP1L1, FUS, HNRNPA2B1, HNRNPC, HNRNPK, IGF2BP2, KHDRBS2, MTDH, NONO, NUDT21, PRPF8, PTBP1, RBFOX2, RBM10, RBMX, RNPS1, SCAF4, SCAF8, TARDBP, U2AF1, U2AF2, YTHDF1

Column: Table8.docx-0-mRNA
Genes (9): AKR1B1, CD59, FAH, HNRNPA2B1, NDST1, PARK7, PLXNB2, SCARB1, TPP2

Column: Table8.docx-0-TF
Genes (31): AR, CEBPB, CREB1, CTCF, EGR1, ELF1, EP300, ERG, ESR1, FOS, FOSL2, FOXA1, FOXA2, GABPA, GATA1, HNF4A, JUN, JUND, MAX, MYC, NR3C1, NRF1, POLR2A, RAD21, RELA, RUNX1, SPI1, TAL1, USF1, USF2, YY1

Column: Table9.xlsx-合并去重-EXOSC3
Genes (853): A2M, ABCB1, ABCB11, ABCB5, ABCB6, ABCC9, ABHD14B, ACE, ACLY, ACSL4, ACTA1, ACTB, ACTBL2, ACTG1, ACTN1, ACTN4, ACTR2, ACTR3, ACTR3C, ACY1, ACY3, ADAM10, ADAM17, ADCYAP1, ADGRE5, ADH1A, ADRA1B, AGO2, AGRN, AHCY, AHSG, AKR1A1, AKR1B1, AKT1, ALB, ALDH1A1, ALDH9A1, ALDOA, ALDOC, ALYREF, AMBP, ANAPC1, ANGPTL6, ANO6, ANPEP, ANXA1, ANXA11, ANXA2, ANXA4, ANXA5, ANXA6, ANXA7, AP2S1, APOA1, APOA2, APOE, APP, APRT, AQP1, AQP2, ARF1, ARF3, ARF6, ARFGEF2, ARHGAP1, ARHGDIA, ARHGDIB, ARL15, ARPC2, ARPC3, ARPC4, ARPC5, ARPC5L, ARRDC1, ASAH2, ATIC, ATP13A2, ATP1A1, ATP1B1, ATP5F1A, ATP5F1B, ATP6AP2, ATP6V0D1, ATP6V1A, ATP6V1B1, ATP6V1B2, ATP9A, B2M, B3GNT8, B4GALT1, BAG6, BARD1, BASP1, BDKRB2, BEND7, BID, BIRC5, BLVRA, BLZF1, BRAF, BRK1, BROX, BSG, BST2, C11orf52, C19orf18, C1D, C1QTNF3, C1RL, C3, C5orf46, CA4, CAB39, CACNB2, CALML3, CAND1, CANX, CAP1, CAPG, CAPN1, CAPZA1, CAPZA2, CAPZB, CARHSP1, CASC3, CASP7, CAV1, CBR1, CCKBR, CCN2, CCT2, CCT3, CCT4, CCT5, CCT6A, CCT8, CD101, CD14, CD24, CD248, CD274, CD2AP, CD34, CD44, CD47, CD55, CD59, CD63, CD81, CD82, CD86, CD9, CDC23, CDC42, CDH1, CEACAM5, CFL1, CHEK2, CHMP1B, CHMP2A, CHMP3, CHMP4A, CHMP4B, CHMP4C, CHMP5, CHMP6, CIB1, CILP2, CKB, CLIC1, CLIC4, CLRN3, CLTC, CLU, CNDP2, CNP, COBLL1, COL18A1, COL6A1, CORO1A, COTL1, CP, CPN2, CPNE3, CPNE8, CPNE9, CRISPLD1, CRYAB, CRYZ, CST3, CSTB, CTDSPL, CTNNB1, CTSB, CTSC, CUBN, CUL4A, CXCL12, CXCL13, CXCR4, CYB5R1, CYC1, CYFIP2, CYP11A1, CYP19A1, CYRIB, CYSRT1, CYSTM1, DAAM2, DBI, DCPS, DCT, DDTL, DDX3X, DHX36, DICER1, DIS3, DIS3L, DIS3L2, DMRT1, DNHD1, DOK1, DOK7, DPEP1, DPP4, DSC2, DSP, DTX3L, DUSP1, DYNC1H1, EEF1A1, EEF2, EGF, EGFR, EHD1, EHD4, EIF3B, EIF3H, EIF3I, EIF4A1, EIF6, ELAVL1, ELK1, EML5, ENDOD1, ENO1, ENPP1, ENPP4, EPB41L2, EPCAM, EPS8, EPS8L2, ERBB2, ESD, EXOSC1, EXOSC10, EXOSC2, EXOSC4, EXOSC5, EXOSC6, EXOSC7, EXOSC8, EXOSC9, EXPH5, EXT1, EXT2, EZH2, EZR, F11R, F2, FABP5, FAH, FAM151A, FAM162A, FAM168B, FAM209A, FAM3B, FASLG, FASN, FBL, FCGBP, FGF9, FGFR2, FGFR3, FIBP, FLNA, FLOT1, FLOT2, FN1, FRS2, FTH1, FTL, FZD5, GANAB, GAPDH, GARS1, GATA4, GATD1, GCA, GDI2, GGT1, GIPC2, GK2, GLIPR2, GLOD4, GNA11, GNA13, GNAI2, GNAQ, GNAS, GNB1, GNB2, GNG12, GNG4, GNG5, GNG7, GOLGA7, GOT1, GOT2, GPBAR1, GPC1, GPI, GPM6A, GPR155, GPRC5A, GPRC5B, GPRC5C, GRB2, GRHPR, GRN, GSN, GSTM2, GSTO1, GSTP1, GTF2I, H2AC12, H2AC18, H2AC19, H2BC18, H2BC6, H3C14, H3C6, H4C1, H4C11, H4C12, H4C13, H4C14, H4C15, H4C16, H4C2, H4C3, H4C4, H4C5, H4C6, H4C8, H4C9, HBA1, HBA2, HBS1L, HDC, HDGF, HDHD2, HEXA, HGS, HIF1A, HINT1, HLA-A, HLA-B, HLA-DQA1, HLA-DRA, HLA-DRB1, HMGB1, HNRNPA1, HNRNPA2B1, HNRNPH1, HNRNPK, HOXC6, HPSE, HPX, HRNR, HSP90AA1, HSP90AB1, HSP90B1, HSPA12A, HSPA1A, HSPA1B, HSPA4, HSPA5, HSPA8, HSPA9, HSPB1, HSPD1, HSPG2, HTR7, ICAM1, IDH1, IFNG, IGF1R, IGSF8, IL1B, IL1RAP, IL6, IQGAP1, ISLR, IST1, ITCH, ITFG1, ITGA4, ITGAV, ITGB1, ITGB3, ITGB7, ITLN1, ITM2B, IVL, JAK3, KHSRP, KISS1R, KLRK1, KPNB1, KPRP, KRAS, KRT1, KRT10, KRT13, KRT14, KRT9, LAMA5, LAMC1, LAMP1, LAMP2, LAP3, LCK, LCN2, LCP1, LDHA, LDHAL6A, LDHB, LGALS3, LGALS3BP, LGALS9, LMAN2, LRG1, LRRC15, LRRC57, LRRK2, LRRN4, LSR, LY75, LYZ, MAN1C1, MAN2A1, MAN2B2, MAPK1, MAPK3, MAPT, MARCKS, MDH2, MEF2A, MELTF, MEP1A, MET, METRNL, MFGE8, MIF, MME, MMP9, MPHOSPH6, MRAS, MRPL15, MRPL21, MRPL4, MRPS30, MSN, MTDH, MTHFD1, MTNAP1, MTREX, MUC1, MVP, MXRA8, MYC, MYH13, MYH9, MYL6, MYO1C, MYO1D, MYO5C, MYOC, MYOF, NAGLU, NAMPT, NANOG, NCBP1, NCKAP1, NCSTN, NDFIP1, NDST1, NDST2, NEDD4, NEDD4L, NEU1, NEUROD1, NFKB1, NHERF1, NME1, NME2, NOC2L, NPEPPS, NPNT, NRAS, NRDE2, NSUN2, NT5E, NUCLEOLIN, NUTF2, NVL, NXPE4, OLA1, OLFM4, OMD, PABPC1, PABPC1L2A, PABPC1L2B, PABPN1, PAICS, PALS2, PARK7, PCBP1, PDCD1, PDCD10, PDCD4, PDCD6, PDCD6IP, PDIA6, PDZK1IP1, PEBP1, PEF1, PFKL, PFN1, PFN2, PGAM1, PGAP6, PGD, PGK1, PGLS, PGLYRP1, PGM2, PHB1, PHGDH, PIGR, PIK3R5, PIP, PKD1, PKHD1, PKM, PKN2, PLAA, PLBD2, PLCB4, PLD2, PLD3, PLEC, PLG, PLXNB2, PM20D1, PNP, PNPT1, PODXL, POLR2K, POSTN, POTEE, POTEF, POTEI, POTEJ, POU4F1, PPIA, PPIAL4A, PPIAL4C, PPIB, PRDX1, PRDX2, PRDX5, PRDX6, PRKAR2A, PRKRIP1, PRNP, PROM1, PROM2, PRPF3, PRR27, PRSS8, PRXL2B, PSAT1, PSMA1, PSMA2, PSMA3, PSMA4, PSMA5, PSMA7, PSMA8, PSMB1, PSMB2, PSMB3, PSMB6, PSMC5, PSMD2, PTEN, PTER, RAB10, RAB11A, RAB11B, RAB13, RAB14, RAB19, RAB21, RAB22A, RAB27A, RAB27B, RAB2A, RAB35, RAB5A, RAB5B, RAB5C, RAB7A, RAB8A, RAB9A, RAC1, RAC2, RACK1, RALA, RAN, RANBP1, RAP1B, RBM10, RBM7, RBMX, RDX, RHBDD1, RHEB, RHO, RHOA, RHOBTB3, RHOF, RHOG, RIDA, RIPK1, RNH1, RNPEP, ROBO4, RP2, RPE, RPL11, RPL12, RPL22, RPL23, RPL23A, RPL24, RPL26L1, RPL27, RPL28, RPL30, RPL31, RPL4, RPLP0, RPLP2, RPS10, RPS11, RPS13, RPS14, RPS15A, RPS16, RPS17, RPS18, RPS19, RPS2, RPS20, RPS23, RPS25, RPS27A, RPS28, RPS3, RPS3A, RPS4X, RPS5, RPS6, RPS7, RPS8, RPS9, RPSA, RRAS, RRAS2, S100A14, S100A16, S100A4, S100A8, S100A9, S1PR2, SAA4, SAT2, SBSN, SCARB1, SCPEP1, SCRN2, SDC1, SDC4, SDCBP, SDHA, SERBP1, SERINC2, SERPINA1, SERPINA4, SERPINA5, SERPINB3, SERPINB9, SERPINF1, SETX, SF3A2, SF3B4, SFN, SFT2D2, SH3BGRL, SHMT2, SIRT1, SKIC2, SKIC3, SKIC8, SLAMF1, SLC12A1, SLC12A3, SLC12A9, SLC2A1, SLC3A2, SLC44A2, SLC5A9, SLC6A13, SMPD3, SMPDL3B, SMR3B, SNAP23, SNCA, SNF8, SNRPA1, SNX18, SOD1, SORD, SPATA31H1, SPON2, SRC, SRI, ST13, STAM, STAT3, STEAP3, STOM, STXBP2, STXBP4, SYPL1, TAC1, TAGLN2, TALDO1, TBC1D10A, TBC1D21, TCP1, TEKTL1, TENT4A, TENT4B, TFRC, TGFB1, TGFBR1, TGFBR3, THBS1, THSD4, THY1, TIMD4, TKT, TLN1, TLR4, TLR5, TMC4, TMC5, TMEM109, TMEM256, TMEM38A, TMEM52B, TMPRSS2, TNF, TNFRSF1A, TNFSF10, TOLLIP, TOM1, TP53, TPP2, TPRG1L, TRIOBP, TRPC5, TSC2, TSG101, TSPAN1, TSPAN6, TTC38, TUBA1A, TUBA4A, TUBB, TUBB3, TUBB4B, TUBB8B, TUG1, TXN, TYR, UBA1, UBE2N, UBE2V1, UBL3, UCHL1, UEVLD, UGP2, USF1, VAMP8, VASN, VAT1, VCAM1, VCL, VCP, VDAC1, VEGFA, VIM, VMO1, VPS28, VPS37D, VPS4A, VPS4B, VTA1, VTN, WARS1, WDR74, WNT5A, XRN1, YBX1, YWHAE, YWHAG, YWHAH, YWHAQ, YWHAZ, ZC3H14, ZCCHC7, ZCCHC8, ZFC3H1, ZFP36, ZG16B, ZNF114, ZNF486, ZNHIT6

Column: Table10.xlsx-Sheet_1-PARK7
Genes (43): AKR1B1, ALDOC, BLZF1, CD59, CFL1, DDX3X, EIF3H, EIF6, EXOSC1, FAH, FBL, GNB1, HLA-B, HNRNPA2B1, HSP90B1, ITLN1, KHSRP, LCN2, NDST1, PLD3, PLXNB2, PRPF3, PSMB3, PSMB6, RAB22A, RAB35, RALA, RHBDD1, RPL24, RPS16, RPS3, RPS4X, RPS9, SAT2, SCARB1, STXBP2, TNF, TNFSF10, TPP2, TPRG1L, UBL3, VCP, ZCCHC7

Column: Table11.csv--Unnamed_0
Genes (30): AKR1B1, ALDOC, BLZF1, CD59, CFL1, EIF6, EXOSC1, FAH, FBL, GNB1, HNRNPA2B1, HSP90B1, KHSRP, NDST1, PARK7, PLXNB2, PSMB3, PSMB6, RAB22A, RALA, RHBDD1, RPL24, RPS16, RPS3, RPS4X, SAT2, SCARB1, TNFSF10, TPP2, TPRG1L

Column: Table11.csv--Characteristics
Genes (31): AKR1B1, ALDOC, BLZF1, CD59, CFL1, EIF6, EXOSC1, FAH, FBL, GNB1, HLA-B, HNRNPA2B1, HSP90B1, KHSRP, NDST1, PARK7, PLXNB2, PSMB3, PSMB6, RAB22A, RALA, RHBDD1, RPL24, RPS16, RPS3, RPS4X, SAT2, SCARB1, TNFSF10, TPP2, TPRG1L
